Paper: PMC11246864
Gene lists read by software from the paper's tables and supplementary files (Rummagene). Names were converted to human gene symbols, whatever the organism studied; row order is not kept.

Column: Table_1.docx-1-Abbreviations; Table_1.docx-2-Abbreviations
Genes (20): CCL23, IL17A, CXCL11, CCL4, CCL20, IL7, CXCL10, IL2, IL4, CCL25, CCL19, IL6, IL18, CCL28, IL13, CXCL1, CXCL9, IL10, CXCL5, CXCL6
